Paper: PMC13067999 (part 2 of 3)
Source: Rummagene, which extracts columns of genes from supplementary tables. Genes are given as human symbols even where the study used another organism, and not in the table's order.

Column: NIHMS2137280-supplement-Supplementary_Table_2.xlsx-H3K4me123_FDR_0_05_Log2FC_-1-Unnamed_74
Genes (1513): AADAT, AAK1, ABCA13, ABCA4, ABCB11, ABCC1, ABCC3, ABCG5, ABHD12B, ABHD16B, ABI3BP, ABLIM3, ABO, ABTB3, ACKR1, ACKR5, ACOT11, ACOX2, ACSL6, ACTBL2, ACTL9, ACTN1, ADAM30, ADAMTS10, ADAMTS15, ADAMTS9, ADCY2, ADCY3, ADCY6, ADCYAP1, ADCYAP1R1, ADGRA3, ADGRB3, ADGRE1, ADGRF1, ADGRF5, ADGRG1, ADGRG3, ADGRG6, ADGRL1, ADORA2B, AFAP1L1, AFAP1L2, AFG2A, AGAP1, AGPAT2, AGPAT4, AGPS, AHI1, AIF1L, AJAP1, AK5, AKNAD1, AKR1C1, AKR1C2, AKR1C3, AKR1C4, AKR1E2, ALDH1A1, ALDH1A2, ALG1L2, ALK, ALOX15B, ALPG, ALPI, ALPP, ALS2, AMOTL1, AMOTL2, ANGPT1, ANKFN1, ANKRD28, ANKRD33, ANKRD50, ANKRD55, ANKRD6, ANKRD63, ANKRD65, ANKS1A, ANO2, ANTXR1, ANXA1, ANXA8, AOAH, AOX1, APBA2, APLNR, AQP1, AQP12B, AQR, AR, ARC, ARHGAP10, ARHGAP22, ARHGAP23, ARHGAP36, ARHGAP8, ARHGDIG, ARHGEF10, ARHGEF17, ARHGEF26, ARK2C, ARL5C, ARNT2, ARRB1, ARRDC4, ART5, ASAP2, ASIC2, ASIC4, ASPHD1, ASRGL1, ATF6B, ATP10B, ATP12A, ATP1A3, ATP2B4, ATP2C1, ATP6V0A1, ATP6V0A4, ATP6V0E2, ATP8B4, AUNIP, AVPR1B, AZGP1, B3GNT5, B3GNT8, B4GALT6, BAALC, BABAM2, BAHCC1, BANF2, BARHL2, BARX2, BCAM, BCL11B, BIN1, BIN3, BMP1, BMP2, BMX, BPI, BPIFB3, BTBD3, C11orf96, C13orf42, C14orf119, C19orf81, C1QTNF4, C1orf116, C1orf21, C1orf226, C20orf141, C20orf203, C2CD2, C3orf22, C3orf80, C4BPB, C5orf46, C9orf152, CA6, CABCOCO1, CABLES1, CACHD1, CACNA1C, CACNA2D3, CACNB2, CACNG2, CACNG4, CACNG5, CACNG6, CACNG8, CACTIN, CALCRL, CALN1, CAMTA1, CAPNS2, CAPZA2, CAVIN2, CAVIN3, CBLC, CBLN1, CBX2, CBX8, CCDC149, CCDC171, CCDC187, CCDC188, CCDC192, CCDC3, CCDC42, CCDC71, CCDC9B, CCL1, CCL2, CCL3L3, CCNA1, CCNA2, CCNE2, CCNJL, CD109, CD163, CD177, CD2, CD244, CD276, CD300LG, CD33, CD34, CD36, CD4, CD93, CDA, CDC42BPA, CDC45, CDC50B, CDCP1, CDCP2, CDH1, CDH26, CDH4, CDH5, CDH7, CDK15, CDK20, CDK6, CDKAL1, CDRT15, CDRT4, CEACAM16, CEACAM18, CEACAM4, CEBPA, CEL, CELA3B, CELF5, CEP295NL, CEP41, CEP57L1, CERS6, CFAP161, CFAP95, CFH, CHAF1B, CHD5, CHRM2, CHRM3, CHRNA7, CHST13, CHSY1, CHURC1-FNTB, CIDEA, CISD2, CISH, CITED4, CKAP5, CLDN10, CLDN14, CLDN15, CLDN2, CLDN5, CLEC11A, CLEC14A, CLEC18C, CLEC3B, CLEC5A, CLIP3, CLP1, CLU, CMA1, CMKLR1, CMTM1, CMTM2, CNGB1, CNNM1, COBL, COL14A1, COL24A1, COL4A1, COL5A1, COL6A1, COL6A3, COLEC12, COLQ, COMMD7, COMMD9, COPRS, COPZ1, COX4I2, CPA1, CPA5, CPB2, CPNE2, CPNE8, CPO, CPVL, CPXM1, CRABP1, CRADD, CRBN, CREB3L1, CRHBP, CRISP2, CRISPLD1, CRYBA4, CRYGD, CRYGN, CSF1R, CSMD2, CSNK2A3, CSRP1, CSRP3, CST3, CST7, CSTPP1, CTAG2, CTAGE15, CTBP2, CTDSPL, CTF1, CTNNBIP1, CTNND2, CTSD, CTSL, CTTNBP2, CTXN3, CUBN, CUX2, CUZD1, CXCL1, CXCL12, CXCL2, CXCL3, CXCL6, CXCL8, CXCR6, CYB561, CYP24A1, CYP2E1, CYP4F2, CYP4F22, CYREN, CYSLTR2, CYTL1, CYYR1, DACH1, DAGLA, DAPK1, DBN1, DCANP1, DCBLD2, DCDC2C, DCP1A, DCPS, DDC, DDO, DDX59, DEPP1, DEPTOR, DGKZ, DHRS9, DIO3, DIPK1B, DKK1, DLK1, DLX2, DLX5, DMGDH, DNAAF3, DNAI2, DNAJB6, DNAJB8, DNAJC2, DNHD1, DNM1, DNMT3B, DOCK1, DOCK3, DOCK5, DPPA5, DPT, DPY19L2, DPYSL3, DPYSL5, DRC7, DRD4, DRICH1, DSG2, DST, DYNLT5, DZIP1, E2F3, EBF2, EBF3, EBF4, ECSCR, ECT2, EDARADD, EDIL3, EDN2, EDNRB, EEPD1, EFCC1, EFHC2, EFNA1, EFNB1, EFNB2, EGFL7, EGLN3, EIF4E3, EIF4G3, ELN, ELOVL6, ELOVL7, EMCN, EMID1, EMILIN1, EML1, EMP1, EMX2, ENG, ENO1, ENOX1, EPAS1, EPB41L3, EPDR1, EPGN, EPHA1, EPHA2, EPS8L3, EREG, ERG, ERI3, ERLN, ESRRB, ESYT2, ETS2, EVA1C, EVPL, EVX2, EXD3, F2RL2, F3, F5, FA2H, FAAH, FADS1, FADS2, FAM110B, FAM110D, FAM114A1, FAM124B, FAM13A, FAM169A, FAM171B, FAM180B, FAM234B, FAM25G, FAM3D, FAM43B, FAM47C, FAM47E-STBD1, FAR1, FAR2, FBN1, FBXL18, FBXL5, FBXW10B, FBXW12, FBXW9, FCER1A, FCN1, FCN2, FCRL6, FDXR, FER1L6, FERD3L, FERMT1, FEZF1, FFAR4, FGD5, FGF1, FGF18, FGF23, FGF5, FGFR2, FHAD1, FHIP2A, FHL1, FHL2, FHL3, FKRP, FLNB, FLRT2, FNDC3B, FNIP2, FNTB, FOSL2, FOXB1, FOXB2, FOXI2, FOXS1, FREM3, FRMD4B, FRMD6, FRMPD2, FRY, FSCN1, FUT6, FXYD3, FXYD6-FXYD2, G6PC2, GAD1, GAL, GALNT13, GALNT18, GALNT8, GALT, GAS2L2, GAS6, GASK1B, GATA1, GATA2, GATA3, GATA6, GBP5, GCNT4, GCSAML, GFI1B, GFRA1, GGT5, GIMAP4, GIMAP5, GIMAP6, GIMAP7, GIMAP8, GJB3, GJC2, GLI2, GLIS1, GNA14, GNA15, GNAI1, GNAO1, GNAQ, GNG12, GNLY, GOLGA6A, GOT1, GPA33, GPC6, GPIHBP1, GPR142, GPR146, GPR162, GPR180, GPR20, GPR21, GPR27, GPR32, GPR39, GPR84, GPRIN2, GPSM1, GPSM2, GRB10, GRIK5, GRIP2, GRK7, GRM2, GRM7, GRXCR2, GSDMC, GSG1, GSN, GSTM1, GSTM2, GSTM4, GTF3C1, GTF3C5, GTSF1, GUCA2A, GUCA2B, GUCY1A1, GUCY1B1, GUCY2D, GYG2, GYPA, GYPE, GZMA, GZMK, HABP2, HACD1, HACL1, HAS2, HAS3, HBA2, HBE1, HDC, HEMGN, HFM1, HLF, HMGA2, HMGN1, HMX1, HORMAD2, HOXA10, HOXA10-HOXA9, HOXA11, HOXA3, HOXA5, HOXA6, HOXA7, HOXA9, HOXB1, HOXB2, HOXB3, HOXB5, HOXB6, HPGDS, HRH2, HS3ST3A1, HSD3B7, HSPB1, HSPG2, HTR1B, HTR4, HTRA3, ID2, IFIT1B, IFITM10, IFNB1, IFNL2, IFNL4, IFT140, IFT54, IFTAP, IGF1R, IGF2BP2, IGFBP5, IGFBP7, IGLL1, IGLON5, IHH, IKZF2, IKZF4, IL11RA, IL17RE, IL1B, IL1R1, IL33R, IL36R, IL37, IL6R, INPP4B, INSYN2A, IQCJ-SCHIP1, IQGAP2, IQSEC3, IRGC, IRX5, ISCA2, ITGA11, ITGA2B, ITGA5, ITGA9, ITGB5, ITIH3, IZUMO1, JAKMIP1, JAKMIP2, JCAD, JUP, KANK4, KAT7, KAT8, KATNB1, KAZN, KBTBD13, KCNA6, KCNE3, KCNIP1, KCNJ15, KCNJ6, KCNJ8, KCNK16, KCNK17, KCNK5, KCNQ2, KCNT2, KCNV1, KCTD15, KDR, KHDC1L, KIAA1217, KIAA1549, KIAA1671, KIF13A, KIF19, KIF3C, KIF4B, KIF6, KIFC3, KIRREL3, KISS1, KIT, KL, KLHDC8B, KLHL13, KLHL3, KLK10, KREMEN1, KRT1, KRT2, KRT7, KRT73, KRT80, KRT81, KRT83, KRT86, KY, LAG3, LAMA1, LAMA4, LAMB3, LAPTM4B, LARS2, LAT, LATS2, LAYN, LCN2, LCNL1, LCP2, LCT, LDHD, LDLRAD2, LDLRAD3, LGALS12, LGALS7, LGALS9C, LHFPL3, LIAT1, LILRB3, LIMCH1, LIMK2, LIPC, LMNA, LMO1, LMO2, LOXL1, LPAR1, LPCAT2, LRFN2, LRMDA, LRP12, LRRC19, LRRC26, LRRC37B, LRRC38, LRRC4C, LRRC7, LRRC70, LRRC8B, LRRD1, LRRTM2, LTBR, LTC4S, LURAP1L, LY6H, LYPLA2, MACROH2A1, MAF, MAFG, MAL, MALL, MALRD1, MAMDC2, MAML3, MAN1A1, MAN1C1, MANF, MAP1A, MAP1B, MAP7, MAPKAPK3, MAPRE3, MAS1L, MATN2, MAX, MBL2, MBOAT1, MBOAT2, MBOAT4, MCF2L2, MCRS1, MCTP1, MDGA2, ME3, MECOM, MED12L, MEDAG, MEGF6, MEIS1, MEOX1, MEP1B, MESD, METTL24, MEX3B, MFAP3L, MFAP4, MFSD1, MFSD2B, MGLL, MGST2, MICAL2, MICALL2, MICOS10-NBL1, MINDY1, MISP3, MITF, MKX, MLANA, MLC1, MLF2, MLLT1, MMP14, MMP2, MMRN1, MN1, MORC1, MORC4, MOV10L1, MPL, MPND, MPO, MPP1, MPP7, MPPED1, MPPED2, MPZL2, MRGPRE, MRGPRG, MRGPRX2, MRPL16, MRPL21, MRPL24, MRPL28, MRPS22, MS4A2, MSC, MSI2, MSMP, MSRB3, MT1HL1, MTCH2, MTHFD2L, MTSS2, MUC2, MUC4, MUC5AC, MUC6, MYADML2, MYCN, MYCT1, MYL10, MYL3, MYLK, MYLK2, MYLK4, MYMK, MYO10, MYO16, MYO3B, MYO7A, MYOD1, MYT1L, NAALADL2, NACC2, NAPA, NAT8, NBL1, NCALD, NDFIP1, NDST3, NEBL, NECTIN1, NECTIN2, NEFL, NEFM, NEGR1, NELL1, NEURL1B, NEUROG1, NFE2, NFIA, NFIB, NGF, NHS, NHSL2, NHSL3, NIBAN2, NINJ1, NISCH, NKAIN2, NKG7, NKX2-2, NKX2-3, NLGN1, NLRP12, NMUR1, NOD2, NOL4L, NPAS3, NPC2, NPDC1, NPR2, NPR3, NPRL3, NPW, NR1H3, NR5A1, NR6A1, NRGN, NRXN1, NRXN3, NT5M, NTF3, NTHL1, NTM, NTPCR, NTRK3, NUTM2A, NXNL1, NXNL2, NXPH2, NYNRIN, OAF, OAZ2, OBP2B, OCLN, ODF4, OLFML2A, OLFML3, OLIG1, ONECUT2, OR10H1, OR1E1, OR2C3, OR2G2, OR3A1, OR3A3, OR4D1, OR8D1, OR8G5, ORM1, OSBP2, OSBPL1A, OSBPL5, OSBPL6, OTOF, P2RX3, P2RY1, P3H2, PADI1, PADI2, PADI3, PADI4, PAK4, PALLD, PALM, PALM3, PANX2, PAQR5, PARD3, PARD6B, PARVA, PAX7, PAX8, PAX9, PBX1, PCDH10, PCDH7, PCSK5, PDE11A, PDE1C, PDE3A, PDGFC, PDGFRB, PDIA5, PDLIM4, PDZD2, PDZD8, PDZK1IP1, PDZRN4, PEAR1, PEG3, PELI2, PEMT, PEX11G, PGC, PGK2, PGLYRP4, PGM5, PGS1, PHC2, PHLDB2, PHLPP1, PIEZO2, PITPNB, PIWIL1, PIWIL3, PLA2G4A, PLA2G4D, PLAAT2, PLAAT5, PLAC1, PLB1, PLBD2, PLCB1, PLCB4, PLD1, PLEKHA5, PLEKHA6, PLEKHG4B, PLEKHG6, PLOD2, PLPP4, PLPP7, PLS3, PLXDC2, PLXNA2, PLXNA4, PMF1-BGLAP, PMP22, POC1A, POFUT2, POLA2, POLE, POLR2F, POM121, PON2, PPCDC, PPFIA4, PPL, PPM1F, PPM1H, PPP2R2B, PPT2, PRAM1, PRAMEF6, PRDM10, PRDM16, PRDM7, PREX2, PRG2, PRG3, PRIMA1, PRKACG, PRKAG1, PRKCH, PRKCQ, PRKG1, PRKG2, PRMT2IP, PROK1, PROM1, PROSER2, PRRG1, PRRT1, PRRX1, PRSS2, PRSS3, PRSS57, PRSS58, PRSS8, PRUNE1, PRUNE2, PRX, PSKH2, PSMD12, PSORS1C1, PSTPIP2, PTCH2, PTGDR2, PTGDS, PTGER2, PTGER3, PTGFRN, PTH1R, PTK7, PTMS, PTPN13, PTPN14, PTPRM, PTX3, PVALEF, PXN, RAB17, RAB27B, RAB32, RAB40B, RAB43, RAB4A, RAB7B, RABGAP1, RADIL, RAI2, RALA, RAMP1, RANBP3L, RAPGEF2, RARRES1, RASEF, RASGEF1C, RASIP1, RASL12, RASSF4, RBFOX2, RBM28, RBPMS, RD3, RDH16, RDM1, REG3G, RET, REXO5, RFPL2, RFPL4B, RFX2, RGMA, RGS11, RHAG, RIMBP2, RMDN3, RNASE7, RNF144A, RNF217, RNF220, RNF24, ROBO3, ROBO4, RORC, RPAP2, RPH3AL, RPS3, RPS6KC1, RRBP1, RSPH6A, RSPO2, RSPO4, RTN1, RUFY4, RUNX1, RUNX2, RXFP2, RXRA, RYR3, S100A8, S100A9, S100B, S100P, S100Z, SAXO1, SBSN, SCAI, SCARA3, SCGB1A1, SCGB3A1, SCGB3A2, SCHIP1, SCML1, SCN3B, SCN8A, SCN9A, SCNN1A, SCRT2, SCUBE1, SDR9C7, SDS, SEC16B, SEMA6B, SEMA6D, SENP1, SERP2, SERPINE1, SERPINE3, SERPING1, SESN1, SETMAR, SEZ6L2, SFRP4, SGIP1, SH2D1A, SH2D7, SH3BP4, SH3RF2, SHANK1, SHANK2, SHANK3, SHTN1, SIAH3, SIGLEC15, SIGLEC7, SIGLEC9, SIGLECL1, SIL1, SKAP2, SLA2, SLAIN2, SLC12A7, SLC14A2, SLC18A1, SLC18A2, SLC19A2, SLC20A1, SLC22A16, SLC25A30, SLC25A51, SLC25A52, SLC27A6, SLC34A1, SLC35F3, SLC35G2, SLC39A11, SLC40A1, SLC44A1, SLC46A2, SLC52A3, SLC6A11, SLC6A12, SLC6A2, SLC6A7, SLC7A10, SLC8A3, SLC9A2, SLC9D1, SLCO2A1, SLCO3A1, SLFN14, SLITRK1, SLITRK5, SLX4IP, SMAD1, SMCO2, SMIM12, SMIM23, SMIM24, SMIM3, SMIM5, SMOC1, SMOX, SMPDL3B, SNAI1, SNAP25, SNPH, SNX12, SNX33, SOCS2, SORBS1, SORCS2, SOST, SOX10, SOX13, SOX17, SOX18, SOX9, SPAAR, SPAG17, SPARC, SPATA12, SPATA31E1, SPC25, SPMIP2, SPMIP6, SPNS2, SPNS3, SPSB4, SPTBN2, SRD5A3, SRGAP3, SRRM5, SSBP2, SSBP3, SSH3, SSTR1, SSTR4, ST3GAL4, ST3GAL6, ST6GAL2, ST6GALNAC1, ST6GALNAC5, ST8SIA2, ST8SIA6, STAB1, STAC, STARD3, STARD8, STARD9, STBD1, STC2, STING1, STK32B, STN1, STOM, STOML2, STON2, STOX2, STRA6, STRIT1, STXBP6, STYK1, SUCNR1, SUFU, SULT1E1, SV2C, SVIL, SVOPL, SYN3, SYNC, SYNDIG1, SYT3, SYT6, TAC4, TAFA2, TAFA4, TAFA5, TAL1, TANC1, TANC2, TARP, TAS2R41, TBATA, TBC1D21, TBC1D3B, TCAP, TCEA2, TCEA3, TCF7L2, TCN1, TCP11L1, TEAD3, TEK, TENM2, TESPA1, TEX12, TFAP2A, TFCP2L1, TFDP2, TFF3, TFPI, TGFBRAP1, TGM5, THBD, THEM5, THRB, THY1, TIAM1, TIE1, TIFAB, TIMM13, TIMP1, TIMP2, TIMP3, TIMP4, TINAGL1, TM4SF1, TMC3, TMEM108, TMEM121B, TMEM132E, TMEM140, TMEM144, TMEM176A, TMEM176B, TMEM181, TMEM200A, TMEM204, TMEM212, TMEM236, TMEM239, TMEM270, TMEM278, TMEM45B, TMEM51, TMEM72, TMEM92, TMPRSS2, TMPRSS9, TNC, TNFAIP2, TNFRSF10C, TNFRSF1A, TNIK, TNIP3, TNNI3, TNNT3, TNRC18, TNS1, TNXB, TOGARAM2, TP53BP1, TPM1, TPMT, TPPP, TPSAB1, TPX2, TRABD2B, TRH, TRIM29, TRIM58, TRIM71, TRIQK, TSC2, TSC22D1, TSHZ3, TSKU, TSPAN16, TSPAN2, TSPAN32, TTC28, TTC33, TTC39A, TTC7B, TTR, UBAC1, UBE2C, UBE2F, UBOX5, UBR4, UCK2, UCN3, UNC13B, UNC13C, UNC5B, UNCX, UPB1, UROC1, USP51, VAC14, VAMP5, VANGL1, VASH1, VDR, VGLL2, VGLL3, VPS53, VPS8, VSTM2B, VSTM4, VWA1, VWC2, VWF, WASF3, WDR1, WDR59, WDR72, WFDC1, WFS1, WIPF3, WNT7A, WNT9A, WRNIP1, WT1, WWC2, XCL2, XIRP2, YAE1, YBX3, YES1, YPEL4, ZBTB46, ZBTB8A, ZBTB8B, ZC3H12C, ZC3HC1, ZCCHC14, ZDHHC15, ZER1, ZFHX3, ZFP64, ZFPM2, ZFYVE21, ZGLP1, ZIM2, ZKSCAN3, ZMAT4, ZMAT5, ZMIZ1, ZNF22, ZNF385C, ZNF385D, ZNF423, ZNF467, ZNF471, ZNF474, ZNF503, ZNF521, ZNF536, ZNF618, ZNF662, ZNF664-RFLNA, ZNF667, ZNF697, ZNF732, ZNF813, ZNF98, ZNRF1, ZNRF3, ZP1, ZP4, ZSCAN10, ZSWIM2, ZYX

Column: NIHMS2137280-supplement-Supplementary_Table_2.xlsx-H3K4me123_FDR_0_05_Log2FC_-1-Unnamed_84
Genes (1237): AADAT, ABCB1, ABCB6, ABCC1, ABHD16B, ABLIM1, ABLIM2, ABO, ACER2, ACOT11, ACOT7, ACP7, ACSL6, ACTA1, ACTBL2, ACTRT2, ACY3, ACYP2, ADAM22, ADAMTS19, ADAMTS9, ADAMTSL2, ADAMTSL5, ADARB1, ADARB2, ADCY6, ADCYAP1, ADGRB1, ADGRB2, ADGRG1, ADGRG3, ADGRG5, ADGRG6, ADM5, ADRA1A, ADRA1B, ADRA2A, AEBP1, AFAP1, AFAP1L1, AFAP1L2, AIRE, AJAP1, AK1, AKNAD1, AKR1C1, AKR1C2, AKR1C3, AKT2, ALDH1L1, ALDH3B2, ALG1L2, ALK, ALKAL2, ALPG, ALPP, AMH, AMOTL2, AMZ1, ANGPT1, ANGPT2, ANKRD28, ANKRD6, ANO1, ANO2, ANP32B, AOC1, AP2A2, APBA2, AQP1, AQP12A, ARC, ARGLU1, ARHGAP22, ARHGAP23, ARHGAP5, ARHGEF16, ARHGEF17, ARID1B, ARSI, ARVCF, AS3MT, ASIC2, ASIC4, ASPM, ASS1, ATAD3C, ATOH1, ATOSA, ATP12A, ATP1A3, ATP2B2, ATP2B4, ATP5MC3, ATP6V0A2, ATP9A, AUTS2, AVP, AVPR1A, B3GLCT, B4GALNT4, B4GALT6, BAALC, BARHL1, BARHL2, BCAS4, BCL7A, BCL9, BEND4, BGLAP, BGN, BHLHE23, BIN1, BLK, BMP3, BMP4, BMP8A, BMPER, BRD1, BSPRY, BTBD17, BTBD3, C14orf180, C14orf39, C16orf78, C18orf54, C19orf12, C19orf81, C1D, C1QTNF4, C1orf21, C1orf94, C20orf141, C20orf203, C2CD2, C3orf18, C3orf22, C3orf52, C4BPB, CABCOCO1, CABP7, CACNA1C, CACNA1H, CACNA2D2, CACNB2, CACNG5, CALCR, CALN1, CAMK1D, CAMK2B, CAMK2N1, CAMTA1, CARD11, CARMIL2, CASZ1, CAV3, CAVIN1, CAVIN2, CBLN1, CBLN2, CBX2, CCDC102A, CCDC175, CCDC187, CCDC188, CCDC192, CCDC3, CCDC30, CCDC42, CCDC8, CCDC85C, CCDC92, CCN2, CCNA1, CCR7, CCR8, CD34, CDCP2, CDH4, CDK15, CDK6, CDKL1, CDRT15, CEL, CELA3B, CELF4, CELF5, CELSR1, CEP290, CEP41, CEP72, CERKL, CFAP144, CFAP161, CFAP20DC, CFAP418, CFAP46, CFAP92, CFAP95, CHAD, CHAF1B, CHAMP1, CHODL, CHRM2, CHRM3, CHRNA3, CHRNA7, CHST8, CILP, CIMIP6, CLDN14, CLDN5, CLEC14A, CLEC2L, CLIC5, CLIP3, CLNK, CNNM1, CNNM3, CNNM4, CNTN2, COBL, COG3, COL12A1, COL14A1, COL16A1, COL26A1, COL2A1, COL4A4, COL5A1, COL6A1, COL6A2, COL6A3, COL9A3, CORO2B, COX10, CPA3, CPEB1, CPNE8, CPT1C, CRACD, CRADD, CRB2, CRELD1, CRHBP, CRHR1, CRIM1, CRISP2, CRKL, CRMP1, CRPPA, CRTAC1, CRYGS, CSRP2, CSRP3, CST7, CTAGE6, CTDSPL, CTNNA2, CTXN3, CWC15, CYGB, CYP26A1, CYP4F12, CYTL1, DAB2IP, DAD1, DCTD, DDAH1, DDC, DEFB108B, DEFB131A, DEPTOR, DHRS2, DHX35, DIPK1B, DIRAS1, DISP3, DLG3, DLG5, DLK1, DLX3, DLX6, DMRTA1, DMTN, DNAJB8, DNAJC18, DNAJC6, DNM1, DNMT3B, DNTT, DOCK1, DOCK9, DOK4, DPF1, DPP4, DPPA2, DPPA5, DPRX, DRC7, DUOX2, DUOXA2, DUS3L, DYNLT5, DYTN, EBF3, EBNA1BP2, ECEL1, EDN3, EFCAB13, EFCC1, EFNB2, EFS, EGFL7, EGLN3, EHD2, EIF4EBP1, ELFN1, ELN, ELOVL6, EMID1, EML1, EMP1, EMX1, EN2, ENO4, ENOX1, ENPP7, EPGN, EPHA4, EPHB6, EPS8L2, EREG, ERF, ERFE, ERMP1, ERVV-1, ESPN, ESR2, ESRP1, ESRRB, ETNK2, EVL, EVPL, EXD3, EZHIP, F2RL2, F7, FA2H, FAIM2, FAM110C, FAM110D, FAM13C, FAM149A, FAM163B, FAM169A, FAM181B, FAM193A, FAM194C, FAM3C, FAM43B, FAM50B, FAM78B, FANCL, FAT4, FBLIM1, FBLN2, FBXO17, FBXW9, FCN2, FER1L6, FEV, FEZ1, FEZF1, FGD5, FGF18, FGF19, FGF23, FGF3, FGF4, FGFR2, FGFR3, FHL1, FHL2, FKBP11, FKBP9, FLNC, FLT4, FNDC11, FOXA1, FOXA2, FOXB1, FOXI2, FOXN4, FOXO1, FREM1, FREM3, FSD1, FTCD, FUT1, FUT6, G3BP2, GABRD, GAD1, GAL3ST2, GALNT10, GALNT18, GALNT8, GALP, GAPDHS, GAREM1, GAS2L2, GATA1, GATA2, GATA3, GATA5, GBX2, GCDH, GDF6, GDNF, GEM, GFI1B, GJA4, GLI2, GLIS1, GLRB, GLYAT, GMPR, GNA11, GNAI1, GNAO1, GNAS, GNG12, GOLGA3, GOLGA8B, GPR12, GPR146, GPR21, GPSM2, GRB10, GRB14, GRIK3, GRIK4, GRIK5, GRIN1, GRM6, GSG1, GTF3C5, GUCA2B, GUCY1A1, GUCY1B1, GYPA, GYPE, GZMA, GZMK, HAPLN2, HAS3, HBA1, HBQ1, HELT, HEMGN, HERC3, HES2, HES3, HHAT, HIF3A, HLF, HMGA2, HMX1, HNRNPAB, HOMER2, HOXA10, HOXA10-HOXA9, HOXA6, HOXA7, HOXB1, HOXB3, HOXB5, HOXB6, HOXB7, HOXC4, HOXD3, HPCA, HPGDS, HRH4, HS6ST1, HSF5, HSPE1-MOB4, HSPG2, HTR1B, HTRA3, IFITM10, IFNL2, IFNL3, IFNL4, IFT140, IGDCC3, IGF2, IGF2BP1, IGFBP1, IGFBP3, IGFBP5, IGLL1, IGSF9B, IHH, IKZF2, IL12RB2, IL13, IL13RA2, IL17A, IL17D, IL17RC, IL17RE, IL23R, IMPG2, INPP4B, INS-IGF2, INSRR, INTS1, INTS14, INTU, IQGAP2, IQSEC3, IRF2BP1, IRX1, IRX4, IRX6, ISLR2, ITGA2B, ITGA6, ITGA9, ITM2C, IZUMO1, JAG2, JAKMIP1, JAKMIP3, JAM3, JCAD, JKAMP, JRK, KALRN, KANK2, KAT6B, KATNAL1, KAZN, KBTBD13, KCNA1, KCNA6, KCND1, KCND3, KCNH2, KCNH8, KCNK16, KCNK3, KCNQ2, KDELR3, KHDC1, KHDC1L, KIAA1549, KIF26A, KIF6, KISS1R, KIT, KLHL14, KLHL29, KLHL3, KPNA3, KPNA5, KRT18, KRT2, KRT73, KRTAP12-1, KRTAP5-5, LAMA3, LAMA4, LAMB1, LAPTM4B, LARGE1, LAYN, LCK, LCN10, LCN15, LCN6, LCN8, LDAH, LDHD, LGR5, LGR6, LHX3, LHX5, LHX6, LIAT1, LIF, LINC02210-CRHR1, LINGO1, LIPG, LMO1, LOX, LOXL1, LPIN1, LRAT, LRBA, LRCOL1, LRFN2, LRFN5, LRIG1, LRP8, LRRC14B, LRRC15, LRRC19, LRRC26, LRRC32, LRRC38, LRRFIP2, LRRTM1, LRRTM2, LSG1, LSM7, LSMEM2, LSR, LTO1, LY6H, LYZL1, MAG, MAGOHB, MAL, MAMDC2, MAN1C1, MAP1B, MAP6, MAP7, MAPKBP1, MAS1L, MATN2, MBL2, MCF2L, MCPH1, MDFI, MDGA2, MECOM, MED15, MED9, MEDAG, MEGF11, MEGF6, MEIS1, MEOX2, METTL8, MFAP2, MFAP3L, MGMT, MICAL2, MICU2, MICU3, MINAR1, MLANA, MLC1, MLLT3, MLN, MLPH, MMAA, MMD2, MMEL1, MMP15, MMP2, MMP28, MMP7, MMRN1, MN1, MOB4, MORN5, MPG, MPL, MPPED2, MPRIP, MROH5, MRPL23, MRPS22, MSI2, MSMB, MSMP, MSRB3, MTERF4, MTIF3, MUC2, MUC5AC, MUC6, MYCN, MYH10, MYL4, MYMK, MYO3A, MYO3B, MYO7A, MYOM2, MYT1L, MZB1, N4BP3, NAA11, NAP1L5, NAT8, NBEA, NBL1, NCALD, NCMAP, NDUFB7, NECAB1, NEDD4, NEK7, NELL1, NEU2, NEURL1B, NFASC, NFATC1, NFATC2, NFATC4, NFIB, NFIX, NGB, NHSL3, NID2, NKAIN2, NKAIN4, NKAP, NKPD1, NKX1-1, NKX2-2, NKX2-3, NKX2-5, NLRC3, NNAT, NOG, NOL10, NOSTRIN, NOVA1, NPAS3, NPBWR2, NPDC1, NPR3, NPRL3, NPTX2, NQO1, NR5A1, NRARP, NRCAM, NRSN2, NRTN, NRXN3, NSG1, NSMCE1, NT5M, NTN1, NTRK1, NUDT10, NUDT14, NXNL2, NXPH2, NYNRIN, OBP2B, OR1E1, OR2C3, OR2G2, OR2L13, OR3A3, OR7A17, OR7C2, OR8D1, OR8G5, OSBP2, OXT, OXTR, PABPC3, PACSIN1, PAIP2B, PAK4, PANX2, PAPOLB, PAQR5, PAQR6, PARD6B, PAX1, PAX5, PAX9, PBX1, PBXIP1, PCDH9, PDE10A, PDE9A, PDIA2, PDIA5, PDLIM1, PDLIM4, PDZD2, PDZK1IP1, PEAR1, PEG10, PGAP3, PGBD2, PHACTR4, PHLDB2, PHYHIP, PIEZO2, PIGY, PIK3C2B, PITPNM2, PIWIL3, PKIA, PKIG, PKP1, PLAC9, PLCH2, PLEK2, PLEKHA6, PLEKHF1, PLEKHG1, PLEKHG4B, PLEKHG5, PLXNB3, PMEPA1, PNMT, PODXL, POGLUT2, POLE, POU2AF1, PPFIBP1, PPIL6, PPP1R14A, PPP2R2B, PPP2R2C, PPP2R2D, PRAMEF6, PRCD, PRDM11, PRDM12, PRDM16, PREX2, PRF1, PRKAB2, PRKG1, PRKG2, PROM1, PROP1, PROX1, PRR5, PRR5-ARHGAP8, PRRC1, PRRX1, PRSS1, PRSS2, PRSS38, PRSS58, PRX, PSCA, PSME2, PTCHD1, PTF1A, PTGER1, PTK7, PTPN5, PTPRS, PXDN, PYCR3, RAB11FIP3, RAB27B, RAB6B, RABGAP1, RABIF, RAD50, RAI1, RAMP1, RAP1GAP, RAPGEF5, RARB, RARRES2, RASEF, RASGEF1A, RASGRP3, RASL10B, RASL12, RASSF9, RBFOX2, RBFOX3, RBPMS, RD3, RDH16, REG1B, REN, RERG, REXO2, RFX4, RGS6, RGS9, RHBDF1, RHBDL3, RHEX, RHOH, RIC3, RIMBP2, RIPPLY3, RLBP1, RLN2, RNF144A, RNF220, RNF223, ROBO3, ROBO4, ROR1, ROR2, RPAP2, RPS6KA2, RSAD2, RSBN1, RSPH1, RSPH6A, RTBDN, RTN4R, RTP5, RUNDC3A, RYR3, SAAL1, SACK1G, SALL1, SARDH, SBF1, SBK3, SCARF2, SCHIP1, SCN5A, SCNN1D, SCTR, SCUBE1, SDK1, SDK2, SEM1, SEMA5A, SEMA5B, SEMA6A, SEMA6D, SERP2, SERPINE3, SFRP5, SH3BP4, SH3GL2, SH3GL3, SHANK2, SHANK3, SHC2, SHD, SHISA7, SHISAL2B, SHROOM3, SIGLEC15, SIL1, SIM2, SIX1, SIX2, SIX6, SKAP1, SLC14A1, SLC17A9, SLC18A2, SLC1A6, SLC22A13, SLC23A1, SLC24A2, SLC25A21, SLC25A30, SLC25A38, SLC25A52, SLC29A2, SLC2A10, SLC32A1, SLC35D3, SLC35G5, SLC38A11, SLC38A3, SLC39A3, SLC39A8, SLC45A3, SLC5A10, SLC60A1, SLC6A17, SLC6A2, SLC8A3, SLC9A3, SLCO2A1, SLCO5A1, SLIT1, SLIT3, SMCO1, SMCO2, SMIM12, SMIM23, SMIM24, SMIM32, SNAP47, SNED1, SNRNP40, SNRPF, SOCS2, SORBS1, SOX1, SOX12, SOX14, SOX17, SOX18, SOX8, SP6, SPAAR, SPATA16, SPATS2L, SPC25, SPEG, SPIN1, SPNS2, SPOCK2, SPTBN1, SPTBN2, SRMS, SRRM3, SSBP2, SSBP3, SSTR1, ST18, ST6GAL2, ST6GALNAC4, ST8SIA2, ST8SIA6, STARD6, STARD9, STC2, STON2, STRA6, STRBP, STRIT1, STT3B, STX8, STXBP4, SUN5, SV2C, SVOPL, SYBU, SYCN, SYDE1, SYMPK, SYN3, SYNDIG1, SYNE2, SYNGR1, SYPL1, SYT13, SYT2, SYT3, SYTL4, TAF15, TAFA5, TAL1, TANC2, TBC1D21, TBC1D3I, TBC1D5, TBCE, TBX10, TBX20, TBX21, TBX4, TBXA2R, TCAF1, TCAP, TCEA1, TCEA2, TCEAL9, TCERG1, TCF15, TCF7, TDRD12, TDRP, TEAD4, TEKT1, TEKT4, TENM3, TESPA1, TF, TFDP2, TFPI, TGFB1I1, TGM5, THRB, TIE1, TIMP3, TINCR, TLE2, TLE6, TLX3, TM7SF3, TMC3, TMCC2, TMEFF2, TMEM125, TMEM132E, TMEM147, TMEM163, TMEM179, TMEM184A, TMEM186, TMEM200A, TMEM204, TMEM210, TMEM239, TMEM240, TMEM242, TMEM59L, TMEM64, TMEM98, TMIGD2, TMPRSS9, TNFRSF18, TNFRSF25, TNFRSF4, TNIK, TNNI3, TNNT3, TNR, TNS4, TNXB, TOX, TPM4, TPO, TPSD1, TRABD2B, TRAF2, TRAF5, TRAPPC9, TRIM47, TRIP4, TRMT11, TRPV2, TSC22D1, TSKU, TSNARE1, TSPAN11, TSPAN2, TSPAN5, TSPAN9, TSPEAR, TSPYL5, TSTD2, TTC24, TTC28, TTC29, TTC34, TTC39B, TTLL10, TTLL2, TTR, TUB, TUBB1, TULP2, TXLNA, TZMP1, UBE2QL1, UBIAD1, UBL3, ULBP3, ULK3, UMODL1, UMPS, UPF2, URI1, USP20, VAC14, VGLL4, VSTM2B, VWA1, VWA2, VWC2, WDR72, WFDC2, WFS1, WIF1, WNK2, WNT10A, WNT10B, WNT2, WNT3, WNT3A, WNT7A, WNT9A, WSCD1, WT1, XIRP2, XKR6, YES1, ZAP70, ZBTB16, ZBTB20, ZC3H12C, ZCCHC3, ZDHHC22, ZFPM1, ZKSCAN1, ZMAT4, ZNF100, ZNF107, ZNF135, ZNF19, ZNF23, ZNF280B, ZNF334, ZNF423, ZNF429, ZNF433, ZNF444, ZNF474, ZNF521, ZNF536, ZNF568, ZNF574, ZNF608, ZNF609, ZNF664, ZNF667, ZNF682, ZNF683, ZNF700, ZNF730, ZNF732, ZNF74, ZNF763, ZNF765, ZNF823, ZNF827, ZNF831, ZNF862, ZNRF1, ZSCAN31, ZW10

Column: NIHMS2137280-supplement-Supplementary_Table_2.xlsx-H3K27me3_FDR_0_05_Log2FC_1-Unnamed_34
Genes (165): ABLIM3, ABR, ACE, ACTL9, ADAMTS10, ADM, AKR7A2, ANKRD33, ARHGEF16, ARHGEF3, ASB2, ASPHD1, AVP, BAHCC1, BCL2L14, BIN1, BMPR2, C20orf204, CAPZB, CATSPERD, CCR10, CCR7, CLCF1, CNTNAP1, CSF2, CUEDC1, CYP1A1, CYP2D7, CYSLTR2, CYTH1, D2HGDH, DGKZ, DNMT3L, ECHDC2, EPHA1, EPS15L1, EXOC5, EZH1, FLT1, FOXI1, GALNT8, GARIN4, GARNL3, GFI1, GPR162, GRAMD1B, GSTP1, HELZ2, HEYL, HOXB5, IL10RA, IL17D, IL1R1, IL1RN, IL21R, IL3, IL31RA, IL36R, ITGA6, ITGB2, KCNA6, KCNQ1, KIAA0513, KRTAP5-6, KRTDAP, LEMD1, LIAT1, LKAAEAR1, LOXL1, LRP2BP, LRP6, LRRC20, LRRFIP1, LTA, MAF, MANSC1, MAP2K5, MGST3, MICOS10, MLC1, MLF2, MN1, MRPL16, MUC4, NKX2-3, NMUR1, NOG, NOS3, NRBP2, NUAK2, OR10V1, OR51T1, PBOV1, PIK3C2B, PLAT, PLXNB2, PLXNC1, PMEPA1, POLD4, POMP, PPP1R16B, PPY, PRDM16, PREX2, PRKCE, PROZ, PRX, PTP4A3, PXN, RAB11FIP4, RAB15, RASGRP1, RBX1, RGPD3, RGS10, RNF19A, RPH3AL, RSPH1, RXRA, SAMD14, SAMD4A, SBF2, SDC2, SDK2, SFXN3, SLC25A28, SLC4A1, SLC5A11, SLC66A1, SLC7A10, SNRK, SNX25, SOCS3, SORBS3, SORT1, SOX18, SPNS2, SPNS3, SPRED1, STX3, TBKBP1, TBX21, TCEA2, TCF7L2, TEAD2, TEX44, TFEB, THBS1, TK2, TLE6, TMEM273, TNFRSF1B, TNFRSF4, TOP1MT, TPPP2, TTC12, UBE2G1, UPK3A, VWA1, WFS1, ZNF467, ZNF512B, ZNF532, ZNF608, ZNF623
